Paper: PMC11729556
Source: Rummagene, which extracts columns of genes from supplementary tables. Genes are given as human symbols even where the study used another organism, and not in the table's order.

Column: thnov15p1272s1.pdf-1-Genes
Genes (9): FLI1, GAPDH, IL1B, MACROH2A2, PTPRN2, SACK1A, SRGN, THBD, ZNF883
